Paper: PMC6522896
Gene lists read by software from the paper's tables and supplementary files (Rummagene). Names were converted to human gene symbols, whatever the organism studied; row order is not kept.

Column: mmr-19-06-5063.nxml--Node1
Caption: dehydrogenase, cell division cycle 6 and cell division cycle 25C exhibited the highest degrees (**Table IV**)  Top 10 genes with combined scores in the protein-protein interaction network of potential target genes of microRNA-1GINS2MCM2PHGDHCDC6GINS1CDC25C
Genes (7): DBF4 MCM10 GINS1 GINS4 MCM2 PSAT1 CHEK1

Column: mmr-19-06-5063.nxml--Node2
Genes (6): GINS2 CDC25C CDC6 MCM2 GINS1 PHGDH
